Gene lists read by software from the paper's tables and supplementary files (Rummagene). Names were converted to human gene symbols, whatever the organism studied; row order is not kept.

Genes (5): BHMT, CBS, CTH, MTHFR, MTR
Column: 13326_2017_127_MOESM1_ESM.xlsx-Planilha1-gene_names
Caption: analysis reported in this paper, we selected a typical biological database example (cf. Table **1**)  Sample data with records retrieved from UniProt and Ensembl. (XLSX 15.4 kb)

Paper: PMC5485580
